Source: Rummagene, which extracts columns of genes from supplementary tables. Genes are given as human symbols even where the study used another organism, and not in the table's order.

Genes (8): POLB, PNKP, XRCC1, TDP1, ERCC3, LIG4, ATR, ATM
Column: biomedicines-12-02808.nxml-Table_1-Mutated_Gene

Paper: PMC11673744
